Source: Rummagene, which extracts columns of genes from supplementary tables. Genes are given as human symbols even where the study used another organism, and not in the table's order.

Genes (24): APOO DNAJC11 FIS1 MFF MFN1 MFN2 MTFR1L OPA1 SAMM50 SLC25A46 TIMM10 TIMM13 TIMM17B TIMM23 TIMM50 TIMM8A TIMM9 TOMM20 TOMM40 TOMM7 TOMM70 VDAC1 VDAC2 VDAC3
Column: EMMM-8-1019.nxml--Unnamed_0
Caption: Given the established links between Ugo**1**  SLC25A46 interacts with mitochondrial fusion machinery, SAMM50 and the MICOS complexCo‐immunoprecipitated proteinsFission/fusionSLC25A46OPA1MFN2MFN1MFFFIS1MTFR1LMICOS complexMIC60 (IMMT)MIC19 (CHCHD3)MIC25 (CHCHD6)MIC10 (MINOS1)MIC27 (APOOL)APOODNAJC11SAMSAMM50PorinsVDAC1VDAC2VDAC3Translocation complexTIMM8ATIMM9TIMM10TIMM13TIMM17BTIMM23TIMM50TOMM7TOMM20TOMM40TOMM70A

Paper: PMC5009808
